Paper: PMC7029497
Gene lists read by software from the paper's tables and supplementary files (Rummagene). Names were converted to human gene symbols, whatever the organism studied; row order is not kept.

Column: 13287_2020_Article_1584.nxml--Gene
Caption: To identify the transfection efficiency by lentivirus, human GMSCs (2 × **1**)  Primer sequences for qRT-PCRGAPDHFGF-2PLGFSCFVEGFR2
Genes (5): FGF2, GAPDH, KDR, KITLG, PGF
